Paper: PMC7316356
Gene lists read by software from the paper's tables and supplementary files (Rummagene). Names were converted to human gene symbols, whatever the organism studied; row order is not kept.

Column: pgen.1008855.s052.xlsx-Sheet1-Unnamed_1
Caption: Significant genes for platelet count (PLC) in the UK Biobank analysis using gene-ε-EN.Here, we analyze 17,680 genes from N = 349,468 individuals of European-ancestry. This file gives the gene-ε gene-level association P-values using Elastic Net regularized effect sizes when gene boundaries are defined by (page 1) using UCSC annotations directly, and (page 2) augmenting the gene boundaries by adding SNPs within a ±50kb buffer. Significance was determined by using a Bonferroni-corrected P-value threshold (in our analyses, P = 0.05/14322 autosomal genes = 3.49×10−6 and P = 0.05/17680 autosomal genes = 2.83×10−6, respectively). The columns of tables on both pages provide: (1) chromosome position; (2) gene name; (3) gene-ε-EN gene P-value; (4) gene-specific heritability estimates; (5) whether or not an association between gene and trait is listed in the GWAS catalog (marked as “yes” or “no”); (6-7) the starting and ending position of the gene’s genomic position; (8) number of SNPs within a gene that were included in analysis; (9) the most significant SNP according to GWA summary statistics; (10) the P-value of the most significant SNP; and, on the first page, (11) the corresponding gene-level posterior enrichment probability as found by RSS for comparison. Note that an “NA” in column (11) occurs wherever the MCMC for RSS failed to converge. Highlighted rows represent enriched genes whose top SNP is not marginally significant according to a genome-wide Bonferroni-corrected threshold (P = 4.67×10−8 correcting for 1,070,306 SNPs analyzed).(XLSX)  Click here for additional data file
Genes (46): ACAD10, ACTL6B, ACTN1, ALKBH2, APOBR, ARHGEF3, ATF6B, CABLES1, CALR, CBX5, CEACAM19, CLCN2, COMP, CTRB1, DLK1, DNAJC4, DPAGT1, GCSAML, GFI1B, GIT1, HBS1L, IQGAP2, KEAP1, LDHAL6B, LDLRAP1, LY6G6F, LYL1, MAP1A, MED22, MEF2C, MPV17, MYB, NRBF2, PDCD5, POLR3H, POU4F1, PRSS36, PSMD2, PVR, RAB8A, SLC7A6OS, SLFN14, STAG3, TPM4, TRIP6, TUBB1

Column: pgen.1008855.s052.xlsx-Sheet2-Unnamed_1
Genes (46): ACTN1, AK3, ALDH8A1, ARHGEF3, ATP5F1E, ATP6V1G2, BAK1, CABLES1, CBX5, CKMT1A, CLCN2, CTSZ, DLK1, EIF4G1, ELL3, F2R, FAM131A, GCSAML, HBS1L, HNRNPA1, IQGAP2, LMOD2, LST1, LTA, LTB, MEF2C, NCR3, NFE2, NFKBIL1, NRBF2, OR2C3, OR2G2, OR2G3, POLR2H, PPIP5K1, PRELID3B, PSMD2, RAB8A, RCL1, SYNGAP1, THPO, TNF, TPM4, TUBB1, ZBTB9, ZFPM2

Column: pgen.1008855.s049.xlsx-Sheet1-Unnamed_1
Caption: Significant genes for body mass index (BMI) in the UK Biobank analysis using gene-ε-EN.Here, we analyze 17,680 genes from N = 349,468 individuals of European-ancestry. This file gives the gene-ε gene-level association P-values using Elastic Net regularized effect sizes when gene boundaries are defined by (page 1) using UCSC annotations directly, and (page 2) augmenting the gene boundaries by adding SNPs within a ±50kb buffer. Significance was determined by using a Bonferroni-corrected P-value threshold (in our analyses, P = 0.05/14322 autosomal genes = 3.49×10−6 and P = 0.05/17680 autosomal genes = 2.83×10−6, respectively). The columns of tables on both pages provide: (1) chromosome position; (2) gene name; (3) gene-ε-EN gene P-value; (4) gene-specific heritability estimates; (5) whether or not an association between gene and trait is listed in the GWAS catalog (marked as “yes” or “no”); (6-7) the starting and ending position of the gene’s genomic position; (8) number of SNPs within a gene that were included in analysis; (9) the most significant SNP according to GWA summary statistics; (10) the P-value of the most significant SNP; and, on the first page, (11) the corresponding gene-level posterior enrichment probability as found by RSS for comparison. Note that an “NA” in column (11) occurs wherever the MCMC for RSS failed to converge. Highlighted rows represent enriched genes whose top SNP is not marginally significant according to a genome-wide Bonferroni-corrected threshold (P = 4.67×10−8 correcting for 1,070,306 SNPs analyzed).(XLSX)  Click here for additional data file
Genes (24): ARL2BP, CEACAM3, COX4I1, DEXI, DMC1, ETNPPL, FBXO45, FKBP8, FOXJ1, KCTD12, KLF16, LMAN1L, MAD2L1BP, MN1, MRPL38, NOMO2, PTOV1, SENP3, SLC25A18, SLC5A4, SLITRK6, TFAP2B, UBTF, ZC3H4

Column: pgen.1008855.s049.xlsx-Sheet2-Unnamed_1
Genes (16): DOC2A, EMID1, GGT1, HIRIP3, INO80E, KCNJ12, LRRC75B, NOMO2, NPAS1, SLC25A1, TAOK2, TMEM160, TMEM219, VPREB3, ZC3H4, ZDHHC8

Column: pgen.1008855.s048.xlsx-Sheet1-Unnamed_1
Caption: analyses, P = 0.05/14322 genes = 3.49×10−6 and P = 0.05/17680 genes 2.83×10−6, respectively; **S19**  Significant genes for body height in the UK Biobank analysis using gene-ε-EN.Here, we analyze 17,680 genes from N = 349,468 individuals of European-ancestry. This file gives the gene-ε gene-level association P-values using Elastic Net regularized effect sizes when gene boundaries are defined by (page 1) using UCSC annotations directly, and (page 2) augmenting the gene boundaries by adding SNPs within a ±50kb buffer. Significance was determined by using a Bonferroni-corrected P-value threshold (in our analyses, P = 0.05/14322 autosomal genes = 3.49×10−6 and P = 0.05/17680 autosomal genes = 2.83×10−6, respectively). The columns of tables on both pages provide: (1) chromosome position; (2) gene name; (3) gene-ε-EN gene P-value; (4) gene-specific heritability estimates; (5) whether or not an association between gene and trait is listed in the GWAS catalog (marked as “yes” or “no”); (6-7) the starting and ending position of the gene’s genomic position; (8) number of SNPs within a gene that were included in analysis; (9) the most significant SNP according to GWA summary statistics; (10) the P-value of the most significant SNP; and, on the first page, (11) the corresponding gene-level posterior enrichment probability as found by RSS for comparison. Note that an “NA” in column (11) occurs wherever the MCMC for RSS failed to converge. Highlighted rows represent enriched genes whose top SNP is not marginally significant according to a genome-wide Bonferroni-corrected threshold (P = 4.67×10−8 correcting for 1,070,306 SNPs analyzed).(XLSX)  Click here for additional data file
Genes (69): ACAN, ADGRG6, ANAPC10, ATP1B2, BRD1, CA7, CABLES1, CCK, CDK6, CEP250, CHD8, DCAF7, DDX5, E2F1, EIF2S2, ERP27, EZH2, FBXW2, FGFRL1, GANAB, GLIS2, HDHD5, HMG20B, HMGA2, ICAM2, ID4, KCNJ2, KISS1R, KLHL22, LCORL, LRRN4, MAPK8IP1, MKNK2, MMP14, NFATC2IP, NGDN, NMRK2, NOP9, NRBP1, OTUD7B, PCED1A, POLB, PRKAG1, PTCH1, RAD9A, RALY, RARA, RASA2, RHOD, RIN1, RNF138, SCARF2, SEMA4C, SEZ6L2, SHARPIN, SNTA1, SPAG7, SRFBP1, ST6GALNAC6, TEFM, TUBB6, UIMC1, VPS26B, ZBTB38, ZIC5, ZNF135, ZNF165, ZNF367, ZNF628

Column: pgen.1008855.s048.xlsx-Sheet2-Unnamed_1
Genes (34): ABCE1, ACAN, ADAP2, ADGRG6, AIP, ANAPC10, ATAD5, BOLA1, CABLES1, CABP2, CABP4, CDK2AP2, CEP250, CHCHD7, CORO1B, EIF3G, GPR152, HAPLN3, ICAM2, NAT14, OTUD4, OTUD7B, P2RY11, PITPNM1, PPAN, PPAN-P2RY11, PTPRCAP, RPS6KB2, SCARF2, SCN4A, TEFM, TMEM134, ZBTB38, ZNF628

Column: pgen.1008855.s053.xlsx-Sheet1-Unnamed_1
Caption: analyses, P = 0.05/14322 genes = 3.49×10−6 and P = 0.05/17680 genes 2.83×10−6, respectively; S19–**S24**  Significant genes for waist-hip ratio (WHR) in the UK Biobank analysis using gene-ε-EN.Here, we analyze 17,680 genes from N = 349,468 individuals of European-ancestry. This file gives the gene-ε gene-level association P-values using Elastic Net regularized effect sizes when gene boundaries are defined by (page 1) using UCSC annotations directly, and (page 2) augmenting the gene boundaries by adding SNPs within a ±50kb buffer. Significance was determined by using a Bonferroni-corrected P-value threshold (in our analyses, P = 0.05/14322 autosomal genes = 3.49×10−6 and P = 0.05/17680 autosomal genes = 2.83×10−6, respectively). The columns of tables on both pages provide: (1) chromosome position; (2) gene name; (3) gene-ε-EN gene P-value; (4) gene-specific heritability estimates; (5) whether or not an association between gene and trait is listed in the GWAS catalog (marked as “yes” or “no”); (6-7) the starting and ending position of the gene’s genomic position; (8) number of SNPs within a gene that were included in analysis; (9) the most significant SNP according to GWA summary statistics; (10) the P-value of the most significant SNP; and, on the first page, (11) the corresponding gene-level posterior enrichment probability as found by RSS for comparison. Note that an “NA” in column (11) occurs wherever the MCMC for RSS failed to converge. Highlighted rows represent enriched genes whose top SNP is not marginally significant according to a genome-wide Bonferroni-corrected threshold (P = 4.67×10−8 correcting for 1,070,306 SNPs analyzed).(XLSX)  Click here for additional data file
Genes (25): ATP6V1G1, CERCAM, DAZAP2, DCAF7, DMC1, DUS1L, HORMAD2, KMT2A, MAD2L1BP, MTFR1L, MYL6, NME4, NOL9, PLXNB2, PTOV1, S100A7A, SBF1, SENP3, SET, SLC25A18, TFAP2B, THOC6, TRIM72, ZC3H4, ZNF18

Column: pgen.1008855.s053.xlsx-Sheet2-Unnamed_1
Genes (17): CBX6, DENND6B, DMC1, DOC2A, GGA1, GGT1, HIRIP3, INO80E, KCNJ12, LGALS2, NCF4, NPTXR, RASD2, TAOK2, TMEM25, TTC36, ZC3H4

Column: pgen.1008855.s051.xlsx-Sheet1-Unnamed_1
Caption: P = 1.17 × 10−7 before and after the buffer was added, respectively; see **S22 Table**  Significant genes for mean platelet volume (MPV) in the UK Biobank analysis using gene-ε-EN.Here, we analyze 17,680 genes from N = 349,468 individuals of European-ancestry. This file gives the gene-ε gene-level association P-values using Elastic Net regularized effect sizes when gene boundaries are defined by (page 1) using UCSC annotations directly, and (page 2) augmenting the gene boundaries by adding SNPs within a ±50kb buffer. Significance was determined by using a Bonferroni-corrected P-value threshold (in our analyses, P = 0.05/14322 autosomal genes = 3.49×10−6 and P = 0.05/17680 autosomal genes = 2.83×10−6, respectively). The columns of tables on both pages provide: (1) chromosome position; (2) gene name; (3) gene-ε-EN gene P-value; (4) gene-specific heritability estimates; (5) whether or not an association between gene and trait is listed in the GWAS catalog (marked as “yes” or “no”); (6-7) the starting and ending position of the gene’s genomic position; (8) number of SNPs within a gene that were included in analysis; (9) the most significant SNP according to GWA summary statistics; (10) the P-value of the most significant SNP; and, on the first page, (11) the corresponding gene-level posterior enrichment probability as found by RSS for comparison. Note that an “NA” in column (11) occurs wherever the MCMC for RSS failed to converge. Highlighted rows represent enriched genes whose top SNP is not marginally significant according to a genome-wide Bonferroni-corrected threshold (P = 4.67×10−8 correcting for 1,070,306 SNPs analyzed).(XLSX)  Click here for additional data file
Genes (61): ACTN1, ANKMY1, AP1B1, APOBR, ARHGEF3, ATF6B, ATG14, ATP6V1G2, BCL7A, CBX5, CFAP251, CLN3, COPZ1, DNM3, DOCK8, ETS2, F2R, FBXO34, FOXF1, GCSAML, GFI1B, GIT1, GPC1, GRTP1, IQGAP2, ITGA5, JMJD1C, KALRN, KIAA0232, LDLRAP1, LY6G6F, NFKBIL1, NRBF2, PEAR1, PHF12, PSMD9, PSORS1C2, PTGES3, PVR, RAC2, RBBP5, REEP3, RHOF, RNPEPL1, SCARF1, SLFN14, SPO11, SSH2, ST13, TAOK1, TEF, TMCC2, TMEM120B, TMEM131L, TPM4, TPT1, TRAPPC2L, TUBB1, VAV1, XPO7, ZMYND8

Column: pgen.1008855.s051.xlsx-Sheet2-Unnamed_1
Genes (72): ACTN1, ANKMY1, ANKRD13B, ARHGEF3, ATG14, ATP5F1E, ATP6V1G2, BCL7A, CAPN10, CBX5, CD226, CEL, CFAP251, COPZ1, CTSZ, DNM3, DOCK8, DSTYK, DUSP28, F2R, FBXO34, GCSAML, GFI1B, GPC1, GRTP1, GTF3C5, HLA-DOB, HNRNPA1, HPD, IQGAP2, JMJD1C, KALRN, KDM2B, KIAA0232, KLHDC8A, LAMP1, LDLRAP1, LST1, LTA, LTB, MCCD1, MEF2C, MICB, MORN3, NCR3, NELFCD, NFE2, NFKBIL1, NRBF2, NUAK2, OR2C3, OR2G2, OR2G3, OR2W3, ORAI1, PRELID3B, PSMD9, REEP3, RHOF, RNF145, RNPEPL1, RTTN, SH2D3A, SMUG1, TAOK1, TMCC2, TMEM120B, TNF, TP53I13, TUBB1, UBLCP1, UMPS

Column: pgen.1008855.s050.xlsx-Sheet1-Unnamed_1
Caption: Significant genes for mean corpuscular volume (MCV) in the UK Biobank analysis using gene-ε-EN.Here, we analyze 17,680 genes from N = 349,468 individuals of European-ancestry. This file gives the gene-ε gene-level association P-values using Elastic Net regularized effect sizes when gene boundaries are defined by (page 1) using UCSC annotations directly, and (page 2) augmenting the gene boundaries by adding SNPs within a ±50kb buffer. Significance was determined by using a Bonferroni-corrected P-value threshold (in our analyses, P = 0.05/14322 autosomal genes = 3.49×10−6 and P = 0.05/17680 autosomal genes = 2.83×10−6, respectively). The columns of tables on both pages provide: (1) chromosome position; (2) gene name; (3) gene-ε-EN gene P-value; (4) gene-specific heritability estimates; (5) whether or not an association between gene and trait is listed in the GWAS catalog (marked as “yes” or “no”); (6-7) the starting and ending position of the gene’s genomic position; (8) number of SNPs within a gene that were included in analysis; (9) the most significant SNP according to GWA summary statistics; (10) the P-value of the most significant SNP; and, on the first page, (11) the corresponding gene-level posterior enrichment probability as found by RSS for comparison. Note that an “NA” in column (11) occurs wherever the MCMC for RSS failed to converge. Highlighted rows represent enriched genes whose top SNP is not marginally significant according to a genome-wide Bonferroni-corrected threshold (P = 4.67×10−8 correcting for 1,070,306 SNPs analyzed).(XLSX)  Click here for additional data file
Genes (56): ACAD10, ACOXL, ACTL6B, ARK2N, ATR, BCL2, BTN1A1, CALR, CARMIL1, CLSPN, FAM222B, GATC, GJB5, GNB2, HACD3, HBS1L, HNRNPUL2, LUC7L, LYL1, MAP3K12, MAST1, MED22, MYB, NCAPH2, NCOA4, NPM2, NPRL3, PDX1, PGC, PPM1J, PRICKLE4, PRIM1, RAB11B, RHOD, RSRP1, S1PR3, SERP2, SH2D6, SH3GL1, SHARPIN, SLC17A2, SLC24A1, SLC25A44, SPDYE1, SPRTN, SPTA1, SYCE2, TBC1D10C, TFR2, TMPRSS6, TRADD, UBE2L3, USP49, UTP14C, WNK4, ZSWIM1

Column: pgen.1008855.s050.xlsx-Sheet2-Unnamed_1
Genes (87): ACOXL, ACTL6B, ALDH8A1, ARK2N, ATR, BCL2, BYSL, CALR, CARMIL1, CBX5, CEBPA, CHKB, CIMIP4, COPZ1, CPT1B, DAND5, DENND4A, DMTN, DNASE2, FAM234A, FARSA, FBXO24, FGF17, FRS3, GADD45GIP1, GCDH, GIGYF1, GNB2, H1-2, H1-6, H2AC4, H2BC3, H3C2, H3C3, H4C2, H4C3, HACD3, HBA1, HBA2, HBM, HBQ1, HBS1L, HBZ, HFE, HNRNPA1, IL2RB, INTS14, KCTD17, KLF1, KLHDC7B, LMF2, LRCH4, LUC7L, MAST1, MED20, MOSPD3, MPST, MSMB, MYB, NCAPH2, NCOA4, NFE2, NFIX, NPM2, NPRL3, PCOLCE, PGC, PRICKLE4, PTPRC, RAD23A, RBM38, RCL1, RNASEH2A, RTBDN, SCO2, SLC24A1, SYCE2, TENT5C, TFEB, TFR2, TIMM23, TMPRSS6, TST, TYMP, USP49, XPO7, XRN1
